Paper: PMC4106362
Gene lists read by software from the paper's tables and supplementary files (Rummagene). Names were converted to human gene symbols, whatever the organism studied; row order is not kept.

Column: nihms550439.nxml--Symbol
Caption: cancer have not been previously appreciated. Among the metabolic enzymes consistently underexpressed in cancer (**Table 2**)  Top 50 metabolic enzymes frequently under-expressed in human tumorsNegative scores denotes number of data sets (of 51 total) where each gene was significantly under-expressed at a false discovery rate (FDR) of 5%, as in Fig. 1ASPAAOX1GPX3ADH1BPTGDSMAOBAMTCOX7A1USTSOD3PTGISADH1CPIP5K1BPDE2ACYP3A5ALDH2ALDH1A1ECHDC2DUOX1ST6GALNAC2PPAP2BPLCL1IDI1ALDH9A1ACACBMAN1C1CHST3MAOACYP11A1ATP1A2ALDH3A2ADH1ANMRK1INPP5AHSD11B1CYP27A1CHKBCATACOX2SRD5A2SLC6A4PIK3R1HMGCS2GSTM1GATMETFDHCDO1ATP6V1E1ATP1B2SLC25A4
Genes (50): ACACB, ACOX2, ADH1A, ADH1B, ADH1C, ALDH1A1, ALDH2, ALDH3A2, ALDH9A1, AMT, AOX1, ASPA, ATP1A2, ATP1B2, ATP6V1E1, CAT, CDO1, CHKB, CHST3, COX7A1, CYP11A1, CYP27A1, CYP3A5, DUOX1, ECHDC2, ETFDH, GATM, GPX3, GSTM1, HMGCS2, HSD11B1, IDI1, INPP5A, MAN1C1, MAOA, MAOB, NMRK1, PDE2A, PIK3R1, PIP5K1B, PLCL1, PLPP3, PTGDS, PTGIS, SLC25A4, SLC6A4, SOD3, SRD5A2, ST6GALNAC2, UST
